Paper: PMC7376194
Source: Rummagene, which extracts columns of genes from supplementary tables. Genes are given as human symbols even where the study used another organism, and not in the table's order.

Column: 41467_2020_17227_MOESM7_ESM.xlsx-C3_met_high_ge_high-Unnamed_1; 41467_2020_17227_MOESM7_ESM.xlsx-C3_met_high_ge_high-Unnamed_12
Caption: regulatory regions can influence transcript expression levels25. We merged DMRs and DEGs and identified 69**4**  Supplementary Data 4
Genes (59): TGFBI, GMPPA, GATA3, ADAMTS20, A1BG, XRCC3, VAX2, STK3, VAX1, ISL2, LMX1B, GBX2, ORAI2, WDR74, HOXD9, WRAP73, MAFB, BCL2L11, LHX2, DGKI, NID2, ACTB, ATP6V0D1, TBX15, PCDH17, ZIC2, HSP90B1, CKLF, TRIM59, HOXC11, HOXA11, WNT2, RPP25, PRRX1, ZIC5, HOXC10, ULBP1, HOXA10, DCBLD1, HOXD13, HOXC13, AATF, SQSTM1, HLX, ANKRD39, DKK2, COL12A1, FAAP20, CEBPA, MBD4, HOXA7, SMG5, AAAS, CDH3, TTI2, SIX1, TMEM26, CEP72, HOXC8

Column: 41467_2020_17227_MOESM7_ESM.xlsx-C1_met_high_ge_low-Unnamed_1; 41467_2020_17227_MOESM7_ESM.xlsx-C1_met_high_ge_low-Unnamed_12
Caption: regulatory regions can influence transcript expression levels25. We merged DMRs and DEGs and identified 69**4**  Supplementary Data 4
Genes (41): RYR2, ZNF582, COBL, OTOP2, XKR4, EPHX3, KLHL33, LEPR, GATA2, SLC7A14, ZFP28, CLDN11, DKK1, SCG3, FAM162B, SIM2, TFAP2B, KAT2B, CKMT2, PYGM, PCDHA10, ADCYAP1R1, CD200R1, TMEM132C, CHRM2, RERG, ZNF471, ACOX2, EPS8L2, GALNTL6, MLPH, CHAD, CPEB1, COL14A1, PITX1, ZNF667, PEG3, CNR1, PAX9, CDS1, PEAR1

Column: 41467_2020_17227_MOESM7_ESM.xlsx-C2_met_low_ge_high-Unnamed_1; 41467_2020_17227_MOESM7_ESM.xlsx-C2_met_low_ge_high-Unnamed_12
Caption: regulatory regions can influence transcript expression levels25. We merged DMRs and DEGs and identified 69**4**  Supplementary Data 4
Genes (375): FCGR3A, CSE1L, RTCB, SPNS1, GPN2, EIF2S2, PSMC1, TM2D2, SPAG5, COX6C, NELFCD, SLC38A7, FFAR2, ECE2, MSTO1, TMEM150B, MXRA8, TMEM176A, CD300A, GET3, DTD1, PSMD3, PHB1, H2BC9, POLR1F, DERL1, EXOSC4, PTBP1, NPTX2, PILRA, RPF1, POP5, NASP, DNAAF10, COL6A1, CCL18, BRF2, TREM2, TRMT10C, ZNF689, CAPSL, DCAF4, ITPA, PEDS1, GPATCH2, DPF1, CCDC9, IFI27L2, POLR2F, CACTIN, MED15, CENPL, TAFA5, FBXO45, PUF60, ZNF584, ZNF205, COL6A3, COMMD5, SPATA2L, KXD1, LCP2, FSTL3, RNF187, SLC12A8, CDKN2D, POLR3K, GNS, KCNMB3, DVL3, INTS1, PSMF1, COL1A2, POLD2, TNFRSF1B, SLC19A1, FANCI, TMED1, POLRMT, ITGA3, EFNA1, SIGLEC12, SMG9, SOX11, CD300C, KCNJ12, SNAP47, ANAPC5, LILRB2, DAPK3, SPRY4, RELB, MYDGF, ARMC1, TOP1MT, ATG101, VAC14, SDHAF1, MSRB1, DLGAP4, SYT3, DCAF13, SCARF1, CDK1, TMSB15A, NGDN, CKS1B, LRRC32, EIF5A, YTHDF1, ZNF232, CCDC43, CLPP, TNFAIP1, NAV1, FLYWCH2, SEC13, SAAL1, CPXM1, AIMP1, SFRP4, SCAND1, SKIC8, UBE2Q1, FCAR, ZNF281, ADCK5, LILRB3, NME1, ABI3, SLCO5A1, EXOSC2, RCC1, EMC10, COL16A1, IDO1, WDR24, GEMIN6, VRK1, RGS16, CD80, AIP, KDM1A, SEPHS1, ALKBH3, PPP1R14C, SFPQ, SCHIP1, TRAF2, ELOVL2, LAIR2, ATIC, EGFLAM, MARVELD1, LILRA5, PFKFB3, KPNB1, SUB1, BFAR, FASTKD4, DENND1A, PSMD2, RUNX1, PDIA6, TJAP1, HMG20B, RNF215, FOXK2, MORF4L1, PCDH12, TNFSF9, MFSD12, IL4R, LRRC55, ZSCAN5A, GLT1D1, PAICS, RPA2, EXO1, AKIRIN2, TOMM22, C1QC, ORC1, RHNO1, PUS1, TRPM2, ABCG1, RFC4, TONSL, UBE2D2, ASPSCR1, MLF1, MRPS2, FAM133B, SIGLEC10, MYBL2, CPZ, NFIL3, RCN2, ST6GALNAC5, EVA1B, LRP8, IPO9, MRPL15, YWHAG, RTF2, CREG1, MIER2, RPS19BP1, XPO6, MEST, USP14, TPBGL, FKBP1A, UBE2T, NR2C2AP, MTCH1, MED30, TAF5, MRPL11, GMFG, TMEM203, NSMCE1, NID1, CHN1, SIRT6, LAT2, PLA2G7, ENAH, C1QTNF5, DNAJC2, DPP9, VPS25, RPUSD2, LAMB3, FPR3, NVL, ACBD6, ABHD16B, PCNA, COA6, POLR2D, RFTN1, DGUOK, DPY19L1, MRPS17, RRP12, PLXNC1, PSMC2, CEACAM4, AAR2, POP7, RNASEH1, DYRK4, GSDMD, CYB561A3, PXDN, ITGA5, CYCS, NDUFA9, PARL, SLC43A2, MFAP2, SNAPC2, CD300E, TSN, IL2RA, OTOA, PPM1G, LILRA4, EMC1, ATXN7L2, YDJC, ADAMTS2, LRFN4, MUL1, PRR5, CCSAP, CEBPB, TRIP6, RFX5, GOLGA7, CDR2L, KRT17, MNDA, RCC2, UBAC1, STX4, SZRD1, PITX2, CHMP6, NTM, GNB2, SLC39A3, RAB20, BANF1, GJC1, DNAJC19, CAMTA1, BSG, SSR2, SLC8B1, NIP7, CHCHD2, IQGAP3, GRB10, DDRGK1, IL21R, TAF3, KIF2C, NHLRC1, ADAMTS16, COPE, TMEM176B, STEAP1, ERAL1, HS3ST2, DAZAP1, CTHRC1, PAIP2, YWHAH, DDX49, HRH2, OSGIN2, PARP1, GPR137B, IMPDH1, LBX2, LILRA6, GTF2B, ZNF200, GFOD1, NCBP2AS2, COL5A3, TFPT, RAB2B, TSACC, CLCN7, COPS5, CD300LF, TREM1, FBXO7, FSD1, PSMB2, TMEM39B, MRPL45, SPPL2A, CFAP251, CCL3, MRPL13, CCNP, HEXA, NUP85, PMEPA1, BET1, CTNNBL1, YJU2B, SUPT7L, CD81, ASCC1, SSR1, ALG1, CYC1, MRPS24, TWIST2, PPP4C, BCL2A1, ISOC2, GPR158, CCL26, LONP1, FNDC1, PRR14, ENTR1, EFTUD2

Column: 41467_2020_17227_MOESM7_ESM.xlsx-C4_met_low_ge_low-Unnamed_1; 41467_2020_17227_MOESM7_ESM.xlsx-C4_met_low_ge_low-Unnamed_12
Caption: regulatory regions can influence transcript expression levels25. We merged DMRs and DEGs and identified 69**4**  Supplementary Data 4
Genes (169): CARNS1, HS3ST4, NR2E3, CLIC3, GNAO1, LYPD3, CPNE6, RGS7BP, TPCN1, PRELP, IL17RC, NWD1, PERM1, F10, PTGDR2, NRG2, TRARG1, CD1E, ZNF595, DPT, ZNF470, GNA14, ZNF728, UNC13C, ABCB1, GPR12, CLGN, HMGCLL1, PDE8B, TMPRSS11D, CAB39L, CYP11A1, CHD5, P2RX2, TMEM72, LRRC4B, MYBPC2, ZNF737, ZNF536, ZNF257, FBXL16, GRIK2, FMN2, LRRTM1, PTK6, LPIN1, GABRA2, CFD, PDE2A, KCNIP1, TMEM8B, OPCML, GREM2, CMAS, ZNF334, BRINP1, RELN, TTYH1, CNGA3, NT5C1A, B3GNT3, ZNF626, ADAMTSL3, ZNF433, FLT3, PDE1C, RIC3, SYBU, GRID2, LRRC52, VSIG10, NR1H4, LIFR, AFF3, PEBP1, LCN10, GCSAML, ADARB2, DCDC2C, ARG2, HS3ST6, ZNF835, ATP6V1C2, CRISP2, MMEL1, GRIA1, GNG7, SLC34A3, MS4A8, AGFG2, PAIP2B, ELANE, TDRD10, GP6, MYOCD, ACSL6, EDN3, SH3YL1, KCNK3, TMEM74, SLC27A6, SORCS1, YOD1, SFRP1, OTOP1, APOB, SVIP, KIAA0408, SCN7A, KCNA5, TEC, ZNF750, RSPO2, SPRR3, NOSTRIN, HTR3B, KCNB1, ADRA1A, CSTA, MUC20, MAL2, TRMT9B, GFRA1, ITGA8, ABCA3, TGM3, HIF3A, CLTB, ZNF540, WDR17, PPDPF, LRRC18, PHACTR3, SLC8A3, CDH17, SIGLEC6, AMPD1, PCK1, ZNF285, HOPX, PLG, CPLX3, TRNP1, CFAP46, TMEM125, GDF7, CD1C, SLC7A2, S100A8, CD207, CALB2, NKAIN3, KLK11, NUCB2, CWH43, ADGRB3, MTUS2, LONRF2, TMEM45B, MGLL, SCGB1D2, PCLO, SLC18A2, SLURP1, CNFN, CGNL1, HPCAL4, MFSD6L, PRSS27

Column: 41467_2020_17227_MOESM5_ESM.xlsx-Transcription_factor_binding-TF
Caption: roles in gene regulations and their binding affinities can be affected by DNA methylation changes**2**  Supplementary Data 2
Genes (158): RAD21, ELK1, ZNF263, THAP1, SREBF1, ELF1, NR2F2, STAT1, CEBPD, GTF2F1, MBD4, MAZ, TEAD4, TFAP2C, SMARCC1, TBP, TCF7L2, STAT2, NR3C1, MYC, MEF2A, IKZF1, ZEB1, GTF3C2, FOXM1, MYBL2, EBF1, CHD1, ZNF217, IRF4, TRIM28, BCL11A, SPI1, NANOG, MTA3, RBBP5, MAFK, TFAP2A, YY1, TAF7, JUN, TCF12, HDAC1, STAT3, SUPT20H, RCOR1, ZKSCAN1, TCF3, POLR3A, IRF1, EP300, SMARCC2, USF1, HDAC6, CCNT2, PML, ATF1, NFE2, SIN3A, NELFE, SAP30, POLR3G, ATF3, PRDM1, SIX5, GTF2B, FOXP2, CHD2, GABPA, NFATC1, ZBTB7A, MXI1, HNF4A, SP1, CTCFL, IRF3, ETS1, NRF1, HDAC8, NFIC, RUNX3, POLR2A, SETDB1, RFX5, ARID3A, HMGN3, MAX, PHF8, STAT5A, ELK4, REST, SMC3, USF2, HNF4G, NFYB, GATA2, SMARCB1, JUNB, BRCA1, BDP1, CEBPB, EGR1, E2F6, CREB1, ZBTB33, RELA, BHLHE40, BACH1, PPARGC1A, CTCF, TBL1XR1, UBTF, FOXA1, GATA1, NFYA, SP2, SUZ12, NR2C2, FOSL2, PAX5, BATF, GATA3, SIRT6, SP4, ESRRA, ATF2, POU5F1, BCLAF1, CBX3, EZH2, E2F4, WRNIP1, ZNF274, JUND, PBX3, BRF1, FOSL1, SRF, POU2F2, CTBP2, ZZZ3, ESR1, FOXA2, RXRA, HSF1, KDM5B, BCL3, MEF2C, ZNF143, KDM5A, E2F1, SMARCA4, MAFF, TAL1, TAF1, HDAC2, BRF2, FOS

Column: 41467_2020_17227_MOESM5_ESM.xlsx-Transcription_factor_binding-TF_1
Caption: roles in gene regulations and their binding affinities can be affected by DNA methylation changes**2**  Supplementary Data 2
Genes (20): JUN, FOS, GATA3, MYC, SIN3A, MAFK, EP300, JUND, GATA2, YY1, TBP, FOXA1, REST, STAT3, CTCF, POLR2A, CEBPB, MAX, TCF7L2, RAD21

Column: 41467_2020_17227_MOESM5_ESM.xlsx-b-Unnamed_0; 41467_2020_17227_MOESM5_ESM.xlsx-c-Unnamed_0; 41467_2020_17227_MOESM5_ESM.xlsx-d-Unnamed_0
Caption: roles in gene regulations and their binding affinities can be affected by DNA methylation changes**2**  Supplementary Data 2
Genes (20): JUND, RAD21, SUZ12, POLR3A, USF1, CTBP2, USF2, BRF2, EZH2, BDP1, MAFK, NFE2, MAFF, FOSL1, GTF3C2, CTCF, JUNB, CEBPB, NFYB, STAT3

Column: 41467_2020_17227_MOESM8_ESM.xlsx-Sheet1-Gene_name
Caption: similar between shESCCAL-1 EC9706 and Het-1A (normal) cohort (gene list in Supplementary Data File **5**)  Supplementary Data 5
Genes (204): HSP90B1, RPL37A, MTCH1, EPAS1, HEBP2, MRGBP, TARS1, BTF3, RPS27, HIGD2A, GSTP1, RPS13, LENG8, RPS28, PSMC3, IQGAP1, SNX33, ANKRD9, CDC42SE2, RBBP7, NPM1, NDUFA7, ACLY, YBX1, TMED10, MRPL18, CNN2, BBLN, IGFBP4, PRPF8, PHLDA1, TTK, DRAP1, STAU1, ABHD17C, INCENP, ARIH1, EEF1D, SYF2, POFUT2, DNM2, PLP2, RPS29, RCAN1, ACTN4, AURKB, TOMM34, RPL15, CDT1, IDI1, PLPPR2, RPL10, UBFD1, RPL35A, UBE2S, RPLP1, APP, FSTL1, EIF3E, CEP55, RPS16, ZNF358, RPL13A, DDIT4, WARS1, ARRDC4, NDUFB9, COX6A1, EEF2, TAF1D, FDFT1, EIF5A, CCDC85B, PSAT1, HP1BP3, ARFGAP1, H2AZ1, TGOLN2, MAFF, OAZ1, BHLHE40, RPS15, CGA, TXN, YBX2, ACTN1, SURF4, XAB2, SF3B5, TUBA1B, RPL5, RPS5, PAM, PATL1, EEF1A1, TLE5, MSMO1, NPDC1, STOM, ARF1, KARS1, S100A16, PLBD2, FLNA, RPL23, HDLBP, CTSA, MVD, NUCB1, SET, NDRG1, DYNLL1, GDI1, YWHAZ, TOMM7, RPS8, RPL18A, ATP6V1F, SRSF4, CHCHD2, NEK6, RELA, RARS1, AHNAK, LY6K, NME4, AP2A1, ANKZF1, METRN, FBL, FAM114A1, NOP53, PCLAF, HSD17B10, CA12, RPLP2, PPIA, UBB, STXBP1, COX8A, RPL7, SF3B1, CD44, RPLP0, TFRC, TPBG, UBE2Z, SF3B2, AEN, TMEM158, CITED4, EIF3H, RPL29, EIF3D, SERPINE1, KIF2C, ID3, RPS12, SEMA4B, HSPD1, PEF1, PDIA5, C11orf68, UNC119, HDGF, GTF3A, PLOD1, RPS21, CASC3, CRIM1, CKS1B, HEXB, CIC, RPS11, HNRNPUL1, EDF1, ARFGAP3, SNRPA, RTL8A, RPL30, UAP1, RPL23A, KDELR2, PPP1R14B, UBE2G2, BNIP3, MSN, RNPS1, AKT1, IGSF8, DDB1, PABPC1, MYDGF, CCNI, CA9, AP3D1, H1-10, MRPL41, TXNIP, EFHD2, RPL4, ALKBH5, BNIP3L, LRRC59

Column: 41467_2020_17227_MOESM6_ESM.xlsx-ESCC_Hyper_DMRs_allEnrichments-Unnamed_17; 41467_2020_17227_MOESM6_ESM.xlsx-ESCC_Hypo_DMRs_allEnrichments-Unnamed_17
Caption: in length and CpG density is more compact. The peak of DMR size is 200–**3**  Supplementary Data 3
Genes (147): KMT2A, NR3C1, USF2, YY1, GATA3, BCOR, NFYB, NFE2, RUNX1T1, CTCF, TRIM24, PPARGC1A, RXRA, ZZZ3, LMO2, CREBBP, NSD2, PHF8, POU2F2, SUPT20H, FOSB, ATF3, EZH2, BACH2, REST, CBFB, CEBPA, SETDB1, MYC, SIX5, E2F1, SMARCA4, FLI1, ESR1, BCL3, MED1, E2F4, ETS1, NFYA, BCL11A, CCNT2, CBX8, CEBPB, SMARCC1, RBPJ, TBP, RAD21, NANOG, AFF1, IRF3, VDR, BRF2, ELK4, WRNIP1, PGR, FOXP2, NR2C2, SUZ12, TCF7L2, AR, SAP30, NR2F2, EGR2, KDM5B, TFAP2A, POLR2A, STAG1, EP300, IRF2, MEF2A, BDP1, ZBTB33, BRF1, CDX2, GTF2B, IKZF1, SMARCC2, GABPA, STAT2, HMGN3, RBBP5, CHD1, TCF3, HSF1, RUNX3, NCOR1, PML, CDK9, SMAD3, KDM5C, ZNF274, CDK7, BRD4, LYL1, GATA6, ESR2, MYH11, NOTCH1, GATA2, IRF1, MED21, SIRT6, GATA1, FOS, TCF12, JUN, MAFK, HDAC2, CBX2, TP53, NCOR2, ERG, SOX2, POLR3A, ELF1, BATF, ZNF217, MYB, STAT1, SMC1A, GFI1B, FOXA2, SMC3, TAF1, E2F6, ZNF143, HNF4A, POU5F1, MEIS1, FOSL2, SP1, SPI1, KDM1A, BHLHE40, TAL1, RUNX1, NCOA3, SMAD1, SRF, RARA, ZNF263, HDAC1, STAT3, BCL6, RARG, KDM4A, RNF2
